Paper: PMC7381279
Gene lists read by software from the paper's tables and supplementary files (Rummagene). Names were converted to human gene symbols, whatever the organism studied; row order is not kept.

Column: Data_Sheet_5.XLSX-SARS-CoV-Supplementary_file_5_Downregulated_human_target_genes_of_SARS-CoV_Reference_encoded_miRNAs
Caption: SARS-CoV-2 and found 120 and 35 downregulated target genes in SARS-CoV and SARS-CoV-2, respectively (**Supplementary File 5**)  Click here for additional data file
Genes (119): ACACB ACTN2 AFF3 AGO1 ANHX ASXL3 ATF3 ATP2B2 BNC2 BTBD8 CACNA1A CACNG8 CASS4 CCL20 CD58 CDH19 CDH8 CDK15 CFAP91 CHRM3 COX6B2 CPEB2 CREB5 CXCL1 CXCL2 CYP19A1 DAPL1 DLK1 DNASE1 DOCK8 DUSP1 DUSP16 ELAVL4 ENTPD1 FAM120AOS FAM228A FBN1 FCRL5 FMO5 FRMD4A FRS2 GDF11 GEM HCN1 HRH2 HTR2C IKZF1 IL1A INHBA KCNJ1 KCNMA1 KDM3A KLHL31 KMO LANCL2 LIN28B LNP1 LRCH3 LRIG2 MDGA2 MLANA MNMIP1 MRTFB MTNR1B MUSK MYC MYNN NCAM1 NEXMIF NFKBIA NPAS3 NRP2 NSUN3 OMD PAPOLG PAPPA2 PCDH7 PDZD8 PHYHIP PLAGL2 POLR3K PPP1R16B PRAMEF13 PRAMEF14 PRAMEF2 PRDM15 PRUNE2 RBM25 RBM48 RNF32 SCAI SEC24A SERTAD1 SLC17A2 SLC39A9 SLC4A8 SNX29 SPATA32 ST3GAL3 ST6GALNAC5 STMN4 SYNPO2 SYT9 TAF4 TCEANC TMED5 TNR TRMT9B TTBK2 UBE2W USP47 XKR4 YWHAE ZBTB16 ZDHHC24 ZNF24 ZNF345 ZNF627 ZNF804B

Column: Data_Sheet_5.XLSX-SARS-CoV-2-Supplementary_file_5_Downregulated_human_target_genes_of_SARS-CoV-2_Reference_encoded_miRNAs
Caption: SARS-CoV-2 and found 120 and 35 downregulated target genes in SARS-CoV and SARS-CoV-2, respectively (**Supplementary File 5**)  Click here for additional data file
Genes (35): ATP7A BACE1 C1orf21 CAMK2D CENPP CTSH CYBRD1 EPHA4 FLRT2 FRY GNA13 GXYLT1 IDS LMNB1 LPCAT3 MAF MYLIP MYLK NFIX NRP1 PGRMC2 PHTF2 PLCE1 PPARGC1A PPM1H PRKACB PRPS2 RAB30 SLC35D1 SQSTM1 TCF4 TFCP2L1 TMTC4 TP53INP1 ZNF395
